Paper: PMC8193274
Gene lists read by software from the paper's tables and supplementary files (Rummagene). Names were converted to human gene symbols, whatever the organism studied; row order is not kept.

Column: ijbsv17p1878.nxml--Gene_symbol
Caption: there were 66 predicted intracellular sensory proteins or target reporters, including androgen receptor (AR), **1**  The information of potential cellular sensory proteins or targeted receptors of PPDPTPN1CYP2C19ARCYP19A1CHRM2SLC6A2SLC6A4NR1H3ACHECYP51A1HMGCRESR1HSD11B1ATP12ARORCSREBF2CYP17A1PDE10AVDRNPC1L1UGT2B7CES2NR1I3BCHECCR1ALKCYP2C9CYP3A4PTGS2ESRRAESRRBSHBGF2RPCSK7CALCRLIL6STAVPR1AINSRPDE2APDE4BNR1I2HSP90AA1FASNMAPK14PTK6PIK3CDPIK3CBPIK3CGPIK3CAMDM2COL4A3BPEPHB4ESR2PSEN2 PSENEN NCSTN APH1A PSEN1 APH1BMAPK8CAPN2CCND1 CDK4CCNE2 CDK2 CCNE1PYGLMTNR1AMTNR1BMTORAKR1C3OPRL1OPRM1OPRK1
Genes (63): ACHE AKR1C3 ALK AR ATP12A AVPR1A BCHE CALCRL CAPN2 CCR1 CERT1 CES2 CHRM2 CYP17A1 CYP19A1 CYP2C19 CYP2C9 CYP3A4 CYP51A1 EPHB4 ESR1 ESR2 ESRRA ESRRB F2R FASN HMGCR HSD11B1 HSP90AA1 IL6ST INSR MAPK14 MAPK8 MDM2 MTNR1A MTNR1B MTOR NPC1L1 NR1H3 NR1I2 NR1I3 OPRK1 OPRL1 OPRM1 PCSK7 PDE10A PDE2A PDE4B PIK3CA PIK3CB PIK3CD PIK3CG PTGS2 PTK6 PTPN1 PYGL RORC SHBG SLC6A2 SLC6A4 SREBF2 UGT2B7 VDR
